Paper: PMC6411009
Gene lists read by software from the paper's tables and supplementary files (Rummagene). Names were converted to human gene symbols, whatever the organism studied; row order is not kept.

Column: supp_gad.314633.118_SUPPLEMENTAL_TABLE2.xlsx-Sheet1-siBRN_6h_vs_siCTR
Caption: Supplemental Material
Genes (75): CDKN1B, CASP8, TIMP1, TGFBR3, APAF1, RHOB, PMAIP1, ANKH, DFFB, SQSTM1, DAP, BCL2L1, BRCA1, PSMD8, LMNA, TNFRSF12A, PSEN2, ARHGAP10, LEF1, RETSAT, APPL1, TSPO, MAPK8, DNAJC3, PSMC6, GPX1, EGR3, JUN, IRF1, SOD1, PSMD9, BCL2L11, DSG2, GADD45A, PSMC5, PPP3R1, ATF3, TP53, APC, BTG2, PSMB6, MAGED1, RPS27A, E2F1, LMNB1, BCL2, TOP2A, BID, PSMB8, MAPT, PSMA7, TJP1, PDCD4, PSEN1, ERBB3, ZC3H12A, UBA52, H1-2, IFITM3, GADD45B, SAT1, GSR, DYNLL1, PSMD7, STK24, PSMC4, PSMD4, NEDD9, CYCS, DYNLL2, CFLAR, PPT1, CAV1, DNM1L, BCAP31

Column: supp_gad.314633.118_SUPPLEMENTAL_TABLE2.xlsx-Sheet1-siBRN2_12h_vs_siCTR
Caption: Supplemental Material
Genes (73): PSMC4, BCAP31, APPL1, DNM1L, MAGED1, PSMD8, BCL2, ZC3H12A, ATF3, PSMD4, TJP1, PSMC6, APC, TP53, TIMP1, TGFBR3, PSMA7, RPS27A, CASP8, CYCS, BTG2, DFFB, LMNB1, LMNA, PSEN2, JUN, SAT1, MAPK8, DNAJC3, ANKH, BRCA1, PPP3R1, UBA52, BCL2L11, DYNLL2, GSR, ERBB3, RHOB, LEF1, RETSAT, PSMD7, BID, DYNLL1, ARHGAP10, PSMB8, BCL2L1, STK24, H1-2, NEDD9, E2F1, CAV1, IRF1, TNFRSF12A, GADD45B, APAF1, PSEN1, DAP, DSG2, TOP2A, CFLAR, MAPT, PSMC5, PMAIP1, PSMB6, CDKN1B, TSPO, EGR3, IFITM3, GPX1, PSMD9, SOD1, SQSTM1, PDCD4
